Paper: PMC9686870
Gene lists read by software from the paper's tables and supplementary files (Rummagene). Names were converted to human gene symbols, whatever the organism studied; row order is not kept.

Column: animals-12-03166.pdf-0-Host_Gene
Genes (7): MGRN1, CDC5L, AHCYL2, NCOA2, DERA, LRRFIP1, DVL1

Column: animals-12-03166.pdf-0-Host_Gene_1
Genes (9): RRAGD, DIS3, REV3L, SLC25A13, ITSN2, MOCOS, CNKSR2, MOB1B, GPATCH1
